Paper: PMC12050203
Source: Rummagene, which extracts columns of genes from supplementary tables. Genes are given as human symbols even where the study used another organism, and not in the table's order.

Column: v1.xml-Table_3-Down_Regulated_with_Increasing_Age
Genes (11): ADSS2, CISD1, DDX19B, NAA20, PRMT6, SMYD5, TAF9, TGFBR3, TGIF2-RAB5IF, WDR13, ZNF347

Column: v1.xml-Table_3-Unnamed_2
Genes (9): ANTXRL, CCNE1, CYTH3, DTD2, DYRK1A, HTATSF1, SESTD1, SFXN4, ZNF334

Column: v1.xml-Table_4-Down_Regulated_with_Increasing_Age
Genes (5): CIART, MLXIPL, NAA20, TAF9, TGFBR3
